Source: Rummagene, which extracts columns of genes from supplementary tables. Genes are given as human symbols even where the study used another organism, and not in the table's order.

Genes (63): NR1I3, CD48, DUSP12, FCGR3B, VANGL2, TOMM40L, VSIG8, NHLH1, PEA15, NDUFS2, SLAMF1, APOA2, UFC1, PCP4L1, PFDN2, ARHGAP30, DEDD, FCGR3A, FCRLB, PPOX, TSTD1, KCNJ9, SDHC, ITLN1, FCER1G, CD244, SLAMF7, B4GALT3, DUSP23, SLAMF6, ATP1A2, DCAF8, USP21, F11R, HSPA6, USF1, ADAMTS4, KCNJ10, MPZ, CD84, KLHDC9, IGSF9, LY9, FCRL6, IGSF8, CFAP45, CASQ1, NIT1, NECTIN4, ITLN2, TAGLN2, FCGR2C, PEX19, ATP1A4, COPA, FCRLA, PIGM, CFAP126, SLAMF8, SLAMF9, FCGR2A, NCSTN, FCGR2B
Column: pone.0067222.s003.xlsx-Supplementary_Table_3-Table_S3_Correlation_between_gene_copy_number_and_gene_expression_for_genes_within_amplicon_region_3_Chr1_159_7-161_730_Mbp_HG19
Caption: 68 genes but the amplification frequency peaks around 25 genes located at chr1:160.84–161.35 Mb (**Table S3**)  Correlation between gene copy number and gene expression for genes within amplicon region 3 (Chr1:159.7–161.730 Mbp, HG19). (XLSX)  Click here for additional data file

Paper: PMC3688975
